Paper: PMC10205078 (part 1 of 2)
Source: Rummagene, which extracts columns of genes from supplementary tables. Genes are given as human symbols even where the study used another organism, and not in the table's order.

Column: mmc2.xlsx-Fig_4B-Gene_names
Caption: were unknown as ADPr interactors, including ALYREF/THOC4 and SIRT6 (Figures 4B, S4A, and S4B; **Table S1**)  Table S1. MaxQuant output tables, related to Figures 4 and 5
Genes (2371): AAAS, AAK1, AAR2, AARS2, AATF, ABCD3, ABCE1, ABCF1, ABCF2, ABI1, ABLIM1, ABRAXAS1, ABT1, ACAT1, ACIN1, ACOT8, ACOT9, ACP1, ACSL3, ACTB, ACTG1, ACTL6A, ACTR1A, ACTR2, ACTR5, ACTR8, ADAM10, ADAM9, ADAR, ADD1, ADD3, ADH7, ADNP, ADNP2, AEBP1, AFDN, AFF4, AFG2A, AFG2B, AFG3L2, AFMID, AGFG1, AGK, AGPS, AHCTF1, AHDC1, AHNAK, AHNAK2, AHSA1, AIFM1, AIMP1, AIMP2, AKAP10, AKAP13, AKAP17A, AKAP8, AKAP8L, AKAP9, AKR1C3, ALDH18A1, ALDH1B1, ALG3, ALS2, ALYREF, AMHR2, AMOT, AMOTL1, AMOTL2, AMPH, ANAPC1, ANAPC5, ANAPC7, ANKRD11, ANKRD12, ANLN, ANTXR1, ANXA1, AP1M1, AP2A1, AP2B1, AP2M1, AP3B1, AP3D1, APC, APOOL, APP, APTX, AQR, ARAF, ARCN1, ARF4, ARF6, ARFGAP1, ARFGAP2, ARFGAP3, ARGLU1, ARHGAP21, ARHGAP23, ARHGEF12, ARHGEF15, ARHGEF2, ARHGEF39, ARHGEF40, ARID1A, ARID1B, ARID2, ARID4B, ARID5B, ARL6IP4, ARMCX1, ARMCX2, ARMCX3, ARVCF, ASB6, ASF1A, ASH1L, ASH2L, ASPH, ASPM, ATAD1, ATAD2, ATAD3A, ATAD3B, ATAD5, ATF6, ATF6B, ATM, ATP1A1, ATP2A2, ATP2C1, ATP5F1A, ATP5F1B, ATP5F1C, ATP5MK, ATP5PO, ATP6V1D, ATP7A, ATXN7, ATXN7L3, AUP1, AURKB, BABAM1, BABAM2, BACH1, BAG2, BAG3, BARD1, BAZ1A, BAZ1B, BAZ2A, BAZ2B, BBX, BCAS2, BCL11A, BCL11B, BCL7A, BCL7B, BCL7C, BCLAF1, BEND3, BEND7, BICRAL, BIRC5, BLM, BMS1, BNC2, BNIP1, BOD1L1, BOP1, BPTF, BRAT1, BRCA1, BRCA2, BRCC3, BRD1, BRD7, BRD8, BRD9, BRIP1, BRIX1, BRK1, BRMS1, BRMS1L, BRPF1, BRPF3, BTAF1, BUB1, BUB1B, BUB3, BUD13, BUD31, BYSL, C18orf21, C19orf47, C1QBP, C1orf198, C1orf226, C1orf35, C2CD5, C8orf33, CAAP1, CABIN1, CACNA2D1, CACTIN, CAD, CALD1, CALR, CALU, CANX, CAPRIN1, CAPZA1, CAPZB, CASP8AP2, CAV1, CAVIN1, CAVIN2, CAVIN3, CBFB, CBX1, CBX3, CBX4, CBX5, CBX6, CBX8, CCAR1, CCAR2, CCDC12, CCDC137, CCDC47, CCDC83, CCDC86, CCDC9B, CCN1, CCN2, CCNB1, CCNK, CCNQ, CCNT1, CCT2, CCT3, CCT4, CCT6A, CCT8, CD2BP2, CD44, CDC16, CDC20, CDC23, CDC27, CDC40, CDC42, CDC42BPA, CDC42BPB, CDC42EP1, CDC42EP2, CDC42EP4, CDC42SE2, CDC45, CDC5L, CDC6, CDC7, CDC73, CDCA2, CDCA5, CDCA7L, CDCA8, CDK10, CDK12, CDK2AP1, CDK5RAP1, CDK9, CDKAL1, CDKN2AIP, CDYL, CEBPZ, CENATAC, CENPC, CENPF, CENPU, CENPV, CEP131, CEP350, CEP55, CEP83, CEP89, CEPT1, CETN2, CETN3, CHAF1A, CHAF1B, CHAMP1, CHCHD3, CHD1, CHD1L, CHD2, CHD3, CHD4, CHD6, CHD7, CHD8, CHD9, CHEK1, CHERP, CHLSN, CHMP2B, CHPF, CHPF2, CHSY1, CHTF18, CHTOP, CIAO2B, CIRBP, CIRSR, CISD1, CIZ1, CKAP2, CKAP4, CLASP2, CLASRP, CLCN7, CLEC11A, CLINT1, CLK1, CLK3, CLN6, CLPTM1L, CLPX, CLTC, CMAS, CNBP, CNN1, CNN2, CNN3, CNOT1, CNOT12, CNOT2, CNOT3, CNOT7, CNOT9, CNP, COIL, COL11A1, COL1A1, COL5A1, COLGALT1, COPA, COPB1, COPE, COPG1, COPZ1, COQ8A, COQ8B, COX20, COX4I1, COX5B, COX7A2, COX7A2L, COXFA4, CPSF1, CPSF2, CPSF3, CPSF4, CPSF6, CPSF7, CRIP2, CRNKL1, CRTAP, CSDE1, CSE1L, CSRP1, CSRP2, CSTF3, CTCF, CTNNA1, CTNNA2, CTNNB1, CTNND1, CTPS1, CTTN, CTTNBP2NL, CUL1, CUL4B, CUL7, CUX1, CWC15, CWC22, CWC25, CWF19L2, CXXC1, CYC1, DAAM1, DAAM2, DAB2, DAP3, DAPK3, DARS1, DAZAP1, DCAF1, DCAF13, DCAF7, DCLRE1A, DDOST, DDX1, DDX10, DDX17, DDX18, DDX20, DDX21, DDX23, DDX24, DDX27, DDX28, DDX31, DDX39A, DDX39B, DDX41, DDX42, DDX46, DDX47, DDX49, DDX5, DDX50, DDX51, DDX52, DDX54, DDX55, DDX56, DDX60L, DEK, DENND2B, DERL1, DHCR7, DHRS2, DHRS7B, DHX15, DHX16, DHX30, DHX33, DHX35, DHX36, DHX37, DHX9, DIDO1, DIMT1, DIS3, DKC1, DLG5, DLGAP5, DMAP1, DMD, DNAH2, DNAJA1, DNAJA2, DNAJA3, DNAJB1, DNAJB11, DNAJB12, DNAJB14, DNAJB6, DNAJC10, DNAJC13, DNAJC14, DNAJC16, DNAJC19, DNAJC21, DNAJC30, DNAJC9, DNMT3B, DNTTIP1, DNTTIP2, DOCK7, DOCK9, DPF2, DPM1, DPY30, DROSHA, DSC1, DSCC1, DSG1, DSP, DST, DTL, DTX2, DTX3L, DUSP11, DYNC1H1, DYNC1I2, DYNC1LI1, DYNC1LI2, DYNLL1, DYNLRB1, DYNLT1, E2F6, EARS2, EBNA1BP2, ECT2, EDC4, EDIL3, EED, EEF1B2, EEF1D, EEF1G, EEF2, EFTUD2, EHBP1L1, EHD1, EHD4, EHMT1, EHMT2, EI24, EIF2AK2, EIF2B4, EIF2B5, EIF2S1, EIF2S2, EIF3B, EIF3D, EIF3E, EIF3L, EIF4A3, EIF4E, EIF4E2, EIF4G1, EIF4G2, EIF5B, EIF6, ELAVL1, ELF2, ELL, ELOA, ELOB, ELOC, ELOVL1, ELOVL5, EMC1, EMC2, EMC4, EMD, ENAH, ENY2, EP300, EP400, EPB41, EPB41L2, EPB41L3, EPB41L5, EPC1, EPC2, EPHA2, EPRS1, EPS15, EPS8, ERAL1, ERBIN, ERC1, ERCC1, ERCC2, ERCC3, ERCC4, ERCC6L, ERH, ERLIN1, ERLIN2, ESCO2, ESF1, ESS2, ESYT1, ESYT2, ETFA, ETHE1, ETS1, EWSR1, EXD2, EXOC1, EXOC2, EXOC3, EXOC4, EXOC7, EXOSC1, EXOSC10, EXOSC2, EXOSC3, EXOSC4, EXOSC5, EXOSC6, EXOSC7, EXOSC8, EXOSC9, EXT1, EXT2, EYA3, EZH2, EZHIP, FADS1, FADS2, FAF2, FAM111A, FAM111B, FAM120A, FAM76B, FANCA, FANCD2, FANCI, FANCM, FAR1, FARP1, FARP2, FARSA, FASTKD2, FASTKD5, FBL, FBN2, FBXL18, FBXL6, FBXO11, FBXO28, FBXO45, FBXO5, FCF1, FEN1, FHL2, FIP1L1, FLG2, FLNA, FLNC, FLOT1, FLOT2, FMNL3, FN1, FNBP4, FNDC3B, FOXK1, FRMD4A, FRMD6, FRYL, FTSJ3, FUBP1, FUBP3, FUS, FXR1, FXR2, FYRD1, FYTTD1, G3BP1, G3BP2, GABPA, GADD45GIP1, GALNT2, GAPDH, GAPVD1, GAR1, GATAD1, GATAD2A, GATAD2B, GBF1, GCDH, GCN1, GDAP1, GEMIN2, GEMIN4, GEMIN5, GFPT1, GGCX, GIGYF2, GLE1, GLI2, GLI3, GLYR1, GMCL1, GNA12, GNAS, GNB1, GNG12, GNL2, GNL3, GNL3L, GOLGA2, GOLGB1, GOSR1, GPAA1, GPAM, GPATCH1, GPATCH4, GPATCH8, GPC1, GPR17, GPRASP2, GPRIN1, GRSF1, GRWD1, GTF2H3, GTF2H4, GTF3C1, GTF3C2, GTF3C3, GTF3C4, GTF3C5, GTF3C6, GTPBP2, GTPBP4, GTPBP6, GZF1, H1-0, H1-1, H1-10, H1-2, H3-7, H3C1, H3C15, H4C1, HACD1, HACD2, HACD3, HACL2, HADHA, HADHB, HASPIN, HAUS6, HAX1, HCFC1, HCFC2, HDAC1, HDAC2, HDAC3, HEATR1, HEATR6, HELLS, HELZ, HELZ2, HERC2, HIGD1A, HIGD2A, HIP1R, HIRA, HJURP, HK1, HLTF, HMGN2, HMGN4, HNRNPA0, HNRNPA2B1, HNRNPA3, HNRNPAB, HNRNPC, HNRNPD, HNRNPDL, HNRNPF, HNRNPH1, HNRNPH2, HNRNPH3, HNRNPK, HNRNPL, HNRNPM, HNRNPR, HNRNPU, HNRNPUL1, HP1BP3, HRNR, HS2ST1, HSBP1, HSD17B11, HSD17B12, HSP90AB1, HSPA12A, HSPA1A, HSPA5, HSPA8, HSPA9, HSPB1, HSPB8, HSPD1, IARS1, ICE1, IFI16, IFRD1, IFRD2, IGF2BP2, IGF2R, IGHMBP2, IK, ILF2, ILF3, ILK, IMMT, IMP3, IMP4, INCENP, ING1, ING2, ING3, ING4, ING5, INO80, INO80C, INO80D, INO80E, INTS1, INTS10, INTS12, INTS2, INTS3, INTS4, INTS5, INTS6, INTS7, IPO7, IQGAP1, IQGAP3, ISY1, ITCH, ITPRID2, ITSN2, IWS1, JAK1, JARID2, JAZF1, JRK, JRKL, JUN, JUP, KANK1, KANK2, KANSL1, KANSL2, KANSL3, KARS1, KAT2A, KAT5, KAT6B, KAT7, KCNN4, KCNQ5, KCTD3, KDM1A, KDM1B, KDM2B, KDM5A, KDM5B, KDM6A, KEAP1, KHDC4, KHDRBS1, KHDRBS3, KHSRP, KIAA1217, KIDINS220, KIF14, KIF18A, KIF18B, KIF20A, KIF20B, KIF23, KIF2C, KIF3A, KIF4A, KIFAP3, KIFC1, KIRREL1, KLF10, KLF13, KLF16, KLF5, KMT2A, KMT2B, KMT2C, KMT2E, KMT5B, KNL1, KNOP1, KNSTRN, KPNA2, KPNB1, KPRP, KRI1, KRR1, KRT1, KRT10, KRT13, KRT14, KRT16, KRT17, KRT18, KRT19, KRT2, KRT5, KRT75, KRT77, KRT78, KRT79, KRT8, KRT80, KRT9, KTN1, L3MBTL2, LACTB, LAMA5, LAMB3, LARP1, LARP4, LARP7, LAS1L, LASP1, LATS1, LBR, LCOR, LDHA, LDLR, LENG8, LEO1, LGALS7, LIG3, LIMD1, LIMD2, LIMK2, LIN7C, LLPH, LMF2, LMNA, LMNB1, LMNB2, LMO7, LOXL2, LOXL4, LPGAT1, LRCH3, LRP1, LRPPRC, LRRC59, LRRFIP2, LRSAM1, LSG1, LSM14A, LSM14B, LSR, LTBP2, LTBP4, LTN1, LTV1, LUC7L, LUC7L2, LUC7L3, LUZP1, LYAR, MACF1, MACROH2A1, MAD1L1, MAD2L1, MAGEA10, MAGEA11, MAGEB2, MAGEC1, MAGED1, MAGED2, MAGT1, MAK16, MAN1B1, MAP1B, MAP1S, MAP2K3, MAP4, MAP4K4, MAP7D1, MAP7D3, MAPKAP1, MAPRE2, MARK2, MARK3, MATR3, MAVS, MAX, MAZ, MBD2, MBD3, MBNL1, MBOAT7, MBTD1, MBTPS1, MCCC2, MCM10, MCM3AP, MCM4, MCM5, MCM6, MCM7, MCRS1, MCU, MDC1, MDN1, MEAF6, MECP2, MED1, MED10, MED11, MED13, MED13L, MED14, MED16, MED17, MED18, MED19, MED20, MED21, MED22, MED23, MED24, MED26, MED27, MED28, MED30, MED31, MED4, MED6, MED7, MED8, MED9, MELK, MEN1, MEPCE, METAP1, METTL13, METTL17, MFAP1, MFF, MGA, MGAT2, MGST2, MICAL2, MICAL3, MICALL1, MICALL2, MICU1, MICU2, MIDEAS, MIS18A, MIS18BP1, MISP, MKI67, MKKS, MKRN2, MLEC, MLF2, MLH1, MLLT10, MLLT6, MORF4L1, MORF4L2, MOV10, MPHOSPH10, MPHOSPH6, MPHOSPH8, MPP7, MPRIP, MPST, MPV17, MRE11, MRGBP, MRPL1, MRPL10, MRPL11, MRPL12, MRPL13, MRPL14, MRPL15, MRPL16, MRPL18, MRPL19, MRPL2, MRPL20, MRPL21, MRPL22, MRPL23, MRPL24, MRPL27, MRPL28, MRPL3, MRPL37, MRPL38, MRPL39, MRPL4, MRPL41, MRPL43, MRPL44, MRPL46, MRPL47, MRPL49, MRPL50, MRPL51, MRPL54, MRPL57, MRPL58, MRPL9, MRPS10, MRPS14, MRPS15, MRPS16, MRPS17, MRPS18A, MRPS18B, MRPS2, MRPS21, MRPS22, MRPS23, MRPS25, MRPS26, MRPS27, MRPS28, MRPS30, MRPS31, MRPS34, MRPS35, MRPS5, MRPS6, MRPS7, MRPS9, MRTO4, MSANTD3, MSH2, MSH3, MSH6, MSI1, MSL2, MT-ATP6, MT-CO2, MTA1, MTA2, MTA3, MTBP, MTCH1, MTCH2, MTCL2, MTDH, MTERF3, MTF1, MTF2, MTFR1L, MTG1, MTG2, MTHFD1, MTHFD1L, MTMR1, MTMR10, MTNAP1, MTPAP, MTREX, MYBBP1A, MYBL2, MYC, MYCBP2, MYEF2, MYH9, MYNN, MYO18A, MYO18B, MYO1B, MYO1C, MYO1E, MYO9B, NAA30, NAA35, NAA38, NAF1, NAP1L1, NAT10, NBN, NCAPD2, NCAPD3, NCAPG, NCAPG2, NCAPH, NCBP1, NCBP2, NCBP2AS2, NCBP3, NCKAP1, NCLN, NCOA2, NCOA5, NCOR2, NDC1, NDUFA10, NDUFA11, NDUFA12, NDUFA13, NDUFA2, NDUFA5, NDUFA6, NDUFA7, NDUFA8, NDUFA9, NDUFAF3, NDUFB10, NDUFB4, NDUFS1, NDUFS2, NDUFS3, NDUFS4, NDUFS5, NDUFS7, NDUFS8, NDUFV1, NDUFV2, NEK7, NEMP1, NES, NF1, NF2, NFAT5, NFATC1, NFIB, NFIC, NFIX, NFRKB, NFXL1, NFYA, NFYC, NGDN, NHP2, NHSL2, NHSL3, NIFK, NIP7, NIPBL, NIPSNAP1, NKAPD1, NKRF, NKTR, NLE1, NMT1, NOB1, NOC2L, NOC3L, NOC4L, NOL10, NOL11, NOL12, NOL4L, NOL6, NOL7, NOL8, NOL9, NOLC1, NOM1, NONO, NOP10, NOP14, NOP16, NOP2, NOP53, NOP56, NOP58, NOP9, NOS1AP, NOSIP, NOTCH2, NPAS2, NPAT, NPM1, NPM3, NPTX2, NR2C1, NR2C2, NR2F2, NRDE2, NSA2, NSD1, NSD2, NSD3, NSMCE3, NSMCE4A, NSUN2, NT5DC2, NTPCR, NUAK1, NUBPL, NUCLEOLIN, NUDT21, NUF2, NUFIP1, NUFIP2, NUMA1, NUMB, NUP107, NUP133, NUP153, NUP160, NUP188, NUP205, NUP214, NUP35, NUP42, NUP50, NUP54, NUP58, NUP62, NUP85, NUP88, NUP93, NUP98, NUSAP1, NVL, OBI1, OCIAD1, OCIAD2, OCLN, OGT, OPA1, ORC1, ORC3, ORC4, OSBPL3, OSBPL6, OSBPL8, OSGEP, OSTC, OTUD4, OXA1L, P3H1, P3H2, P3H4, P4HA1, P4HA2, P4HB, PABPC1, PABPC4, PABPN1, PAF1, PAK1IP1, PALLD, PALM2AKAP2, PALS1, PAM16, PARD3, PARD6G, PARL, PARP1, PARP12, PARP14, PARP9, PARVA, PATJ, PATZ1, PAWR, PAXBP1, PBRM1, PBX2, PCBP1, PCBP2, PCBP4, PCF11, PCGF1, PCGF6, PCID2, PCK2, PCNA, PDCD11, PDCD6, PDCD7, PDE5A, PDHB, PDLIM2, PDLIM4, PDLIM5, PDLIM7, PDS5A, PDS5B, PDZD11, PEAK1, PELP1, PES1, PEX14, PEX3, PGAM5, PHB1, PHB2, PHC2, PHF10, PHF12, PHF19, PHF20, PHF20L1, PHF3, PHF5A, PHF6, PHF8, PHGDH, PHLDB2, PHLDB3, PHRF1, PIAS1, PICALM, PIGK, PIGT, PIK3C2A, PIK3R4, PINX1, PIP4K2C, PISD, PKM, PKN2, PKP2, PKP4, PLEC, PLEKHA5, PLEKHG3, PLK1, PLOD1, PLOD3, PLP2, PLRG1, PML, PNISR, PNKD, PNN, PNO1, PNPLA6, PODXL, POGZ, POLA1, POLA2, POLD1, POLD3, POLDIP2, POLDIP3, POLE, POLE2, POLE3, POLE4, POLR1A, POLR1B, POLR1C, POLR1D, POLR1E, POLR1G, POLR1H, POLR2A, POLR2B, POLR2C, POLR2E, POLR2F, POLR2H, POLR2I, POLR2L, POLR3A, POLRMT, POM121, POM121C, POP1, POP4, POTEA, POU4F2, PPAN, PPFIBP1, PPHLN1, PPIE, PPIF, PPIG, PPIH, PPIL1, PPIL2, PPIL3, PPP1CA, PPP1CB, PPP1CC, PPP1R10, PPP1R12A, PPP1R12C, PPP1R13L, PPP1R18, PPP6C, PPRC1, PRAME, PRC1, PRCC, PRDM10, PRDM2, PRDX1, PRDX2, PRICKLE2, PRKAR2A, PRKCA, PRKCI, PRKDC, PRKRA, PRMT1, PRP4K, PRPF19, PRPF3, PRPF31, PRPF38A, PRPF38B, PRPF4, PRPF40A, PRPF6, PRPF8, PRR11, PRR14, PRRC2A, PRRC2C, PRSS3, PSEN1, PSIP1, PSMC4, PSMC5, PSMD3, PSPC1, PTBP1, PTBP3, PTCD3, PTDSS1, PTPMT1, PTPN1, PTPN13, PTPN14, PTPN2, PTPRF, PUF60, PUM1, PUM2, PUM3, PVR, PWP1, PWP2, PXDNL, PYCR1, PYCR2, QKI, QPCTL, QRICH1, QSER1, RAB13, RAB18, RAB21, RAB32, RAB35, RAB5C, RAB8A, RAC1, RACGAP1, RACK1, RAD18, RAD21, RAD50, RAE1, RAI14, RALY, RAN, RANBP2, RANGAP1, RARS1, RASAL2, RASSF7, RAVER1, RB1, RBBP4, RBBP5, RBBP6, RBBP7, RBM10, RBM12B, RBM14, RBM15, RBM15B, RBM17, RBM19, RBM22, RBM25, RBM27, RBM28, RBM3, RBM33, RBM34, RBM39, RBM4, RBM5, RBM6, RBM7, RBM8A, RBMX, RBMX2, RBMXL1, RBPMS, RBPMS2, RCL1, RCN1, RCN2, RCN3, RCOR1, RCOR3, RECQL, RECQL4, REPIN1, REPS1, REST, REXO4, RFC1, RFC2, RFC3, RFC4, RFC5, RFX1, RFX2, RFX3, RGPD5, RHOA, RHOBTB3, RHOC, RHOF, RHOG, RHOT2, RICTOR, RIF1, RIMS4, RING1, RIOK1, RIOX1, RLF, RLIM, RMDN3, RMND1, RMP64, RNASEH2A, RND3, RNF114, RNF138, RNF2, RNF20, RNF213, RNF216, RNF220, RNF5, RNGTT, RNPC3, RNPS1, ROMO1, RP9, RPF1, RPF2, RPL10, RPL10A, RPL11, RPL12, RPL13, RPL14, RPL15, RPL17, RPL18, RPL18A, RPL19, RPL21, RPL22, RPL22L1, RPL23, RPL23A, RPL24, RPL26L1, RPL27, RPL27A, RPL28, RPL29, RPL3, RPL30, RPL31, RPL32, RPL34, RPL35A, RPL36, RPL37A, RPL38, RPL4, RPL5, RPL6, RPL7, RPL7A, RPL7L1, RPL8, RPL9, RPLP1, RPLP2, RPN1, RPN2, RPP30, RPP38, RPRD1B, RPRD2, RPS11, RPS12, RPS13, RPS14, RPS15, RPS15A, RPS16, RPS18, RPS19, RPS19BP1, RPS2, RPS20, RPS23, RPS24, RPS25, RPS27, RPS27A, RPS27L, RPS3, RPS3A, RPS4X, RPS5, RPS6, RPS6KA4, RPS7, RPS8, RPS9, RPTOR, RRAS, RRAS2, RRBP1, RREB1, RRP1, RRP12, RRP15, RRP1B, RRP36, RRP7A, RRP8, RRP9, RRS1, RSBN1, RSBN1L, RSL1D1, RSL24D1, RSRC1, RSRC2, RSU1, RTCB, RTRAF, RUNX1, RUNX2, RUVBL1, RUVBL2, RYBP, S100A11, S100A16, SACS, SAFB, SAFB2, SAP130, SAP18, SAP30, SAP30BP, SART1, SAV1, SBF1, SCAF1, SCAF11, SCAMP3, SCARF2, SCD, SCD5, SCFD1, SCO2, SCRIB, SCYL1, SCYL2, SDAD1, SDF2L1, SEC13, SEC16A, SEC22B, SEC24B, SEC61B, SEC61G, SEH1L, SELENOK, SENP1, SENP3, SENP5, SERBP1, SERPINH1, SETD1A, SETD1B, SETD2, SETD5, SETX, SF1, SF3A1, SF3A2, SF3A3, SF3B1, SF3B2, SF3B3, SF3B4, SF3B5, SF3B6, SFMBT1, SFPQ, SFSWAP, SFXN1, SFXN2, SFXN3, SFXN4, SFXN5, SGF29, SGO1, SGO2, SGPL1, SH3BP4, SH3PXD2A, SHCBP1, SHKBP1, SHPRH, SIK2, SIN3A, SIN3B, SINHCAF, SIPA1, SIPA1L1, SIRT6, SIX4, SKP1, SLC16A1, SLC1A5, SLC20A1, SLC25A1, SLC25A11, SLC25A12, SLC25A13, SLC25A15, SLC25A19, SLC25A22, SLC25A24, SLC25A3, SLC25A4, SLC25A40, SLC25A5, SLC25A6, SLC27A1, SLC27A4, SLC2A1, SLC35B2, SLC35E1, SLC39A7, SLC5A6, SLC67A1, SLC75A1, SLC7A5, SLFN12, SLTM, SLU7, SLX4, SLX9, SMAD4, SMARCA1, SMARCA2, SMARCA4, SMARCA5, SMARCAD1, SMARCAL1, SMARCB1, SMARCC1, SMARCC2, SMARCD1, SMARCD2, SMARCD3, SMARCE1, SMC1A, SMC2, SMC3, SMC5, SMIM20, SMN1, SMPD4, SMTN, SMU1, SNAPC1, SNRNP200, SNRNP27, SNRNP35, SNRNP40, SNRNP48, SNRNP70, SNRPA, SNRPA1, SNRPB2, SNRPC, SNRPD1, SNRPD2, SNRPD3, SNRPE, SNRPF, SNTB2, SNU13, SNW1, SNX6, SNX9, SOAT1, SON, SP1, SP110, SP2, SP3, SP4, SPAG5, SPANXB1, SPATS2, SPATS2L, SPCS2, SPEN, SPOP, SPOUT1, SPTBN1, SPTLC1, SPTY2D1, SQSTM1, SRCAP, SREK1, SREK1IP1, SRP14, SRP68, SRP72, SRPK1, SRPRA, SRPRB, SRRD, SRRM1, SRRM2, SRRT, SRSF1, SRSF10, SRSF11, SRSF2, SRSF3, SRSF4, SRSF5, SRSF6, SRSF7, SRSF8, SRSF9, SS18L1, SSB, SSR1, SSR3, SSR4, STAG2, STAT1, STAT2, STAT3, STAU1, STAU2, STEEP1, STK10, STK3, STK4, STOM, STOML2, STRAP, STT3A, STT3B, STX12, STX18, STX5, STX7, SUCLG1, SUCO, SUDS3, SUGP1, SUGP2, SUMO1, SUN1, SUN2, SUPT16H, SUPT20H, SUPT7L, SURF4, SURF6, SUZ12, SVIL, SYF2, SYMPK, SYNCRIP, SYNE2, SYNPO, SYNRG, SYT11, TACC2, TADA1, TADA2B, TADA3, TAF1, TAF10, TAF12, TAF15, TAF1A, TAF1B, TAF1C, TAF1D, TAF2, TAF4, TAF4B, TAF5, TAF5L, TAF6, TAF6L, TAF7, TAF8, TAF9B, TAGLN2, TANC1, TANC2, TARDBP, TARS2, TASOR, TASOR2, TBC1D10A, TBC1D10B, TBC1D31, TBK1, TBL1XR1, TBL2, TBP, TCAF1, TCERG1, TCF12, TCF20, TCF3, TCOF1, TCP1, TECR, TENM3, TENT4B, TERF2, TERF2IP, TEX10, TFAM, TFB2M, TFCP2, TFIP11, TFPT, TFRC, TGFB1I1, TGFB2, TGM2, TGS1, THAP11, THAP12, THBS1, THOC2, THRAP3, TIA1, TIAL1, TIGD2, TIMM13, TIMM17A, TIMM17B, TIMM21, TIMM29, TIMM44, TIMM50, TIMM8A, TIMMDC1, TIMP1, TJP1, TJP2, TLK2, TMA16, TMCO1, TMED10, TMED5, TMED9, TMEM126A, TMEM131, TMEM165, TMEM201, TMEM209, TMEM33, TMEM41B, TMEM43, TMPO, TMTC3, TNRC18, TNRC6A, TNRC6B, TNS1, TNS3, TOMM22, TOMM40, TOMM7, TOMM70, TOP1, TOP2A, TOP2B, TOP3A, TOPORS, TOR1AIP1, TOR4A, TOX4, TP53BP1, TP53BP2, TP53I11, TPR, TPX2, TRA2A, TRA2B, TRABD, TRAF7, TRAIP, TRAM1, TRAP1, TRIM25, TRIM26, TRIM27, TRIM28, TRIM32, TRIM33, TRIM41, TRIM56, TRIO, TRIOBP, TRIP12, TRIP13, TRIP4, TRMT10C, TRMT112, TRMT1L, TRPS1, TRRAP, TRUB2, TSHZ3, TSLIG3A, TSLIG3B, TSPO, TSPYL1, TSPYL2, TSPYL5, TSR3, TTC14, TTF1, TTF2, TTN, TUBA1A, TUBA1B, TUBA1C, TUBA4A, TUBB, TUBB2A, TUBB2B, TUBB3, TUBB4A, TUBB4B, TUBB6, TUBGCP2, TUBGCP3, TUBGCP5, TUBGCP6, TUFM, TWNK, U2AF1, U2AF2, U2SURP, UBAC2, UBAP2, UBAP2L, UBE2G2, UBE2I, UBL5, UBN1, UBN2, UBP1, UBR5, UBTF, UCHL5, UFD1, UFL1, UHRF1, UHRF2, UIMC1, UNC50, UPF1, UQCC3, UQCR10, UQCR11, UQCRC1, UQCRC2, UQCRH, UQCRQ, URB1, URB2, USF2, USP1, USP10, USP3, USP36, USP42, USP54, UTP11, UTP14A, UTP15, UTP18, UTP20, UTP23, UTP3, UTP4, UTP6, UTRN, UXS1, VANGL1, VANGL2, VAPA, VAPB, VCP, VDAC1, VDAC2, VDAC3, VEZF1, VIM, VIRMA, VKORC1, VLDLR, VPS50, VPS51, VPS52, VPS53, VPS72, VRK2, VTI1B, VWA8, WAPL, WDR12, WDR18, WDR3, WDR33, WDR36, WDR43, WDR46, WDR5, WDR59, WDR5B, WDR74, WDR75, WDR76, WDR82, WDR83, WIZ, WTAP, WWP1, XAB2, XPC, XPO1, XRCC5, XRCC6, XRN2, YAF2, YAP1, YBX1, YBX2, YBX3, YEATS4, YIPF5, YLPM1, YME1L1, YTHDC1, YTHDF1, YTHDF2, YTHDF3, YY1, ZBED4, ZBTB1, ZBTB10, ZBTB11, ZBTB14, ZBTB18, ZBTB2, ZBTB20, ZBTB21, ZBTB24, ZBTB3, ZBTB35, ZBTB40, ZBTB41, ZBTB5, ZBTB7A, ZC3H11A, ZC3H13, ZC3H14, ZC3H18, ZC3H3, ZC3H4, ZC3H7A, ZC3H7B, ZC3H8, ZC3HAV1, ZCCHC10, ZCCHC17, ZCCHC7, ZCCHC8, ZCCHC9, ZDBF2, ZDHHC18, ZDHHC5, ZEB1, ZFAT, ZFC3H1, ZFHX3, ZFHX4, ZFP36L1, ZFP62, ZFP64, ZFP91, ZFR, ZKSCAN1, ZKSCAN8, ZMAT2, ZMYM1, ZMYM2, ZMYM3, ZMYM4, ZMYND8, ZNF106, ZNF121, ZNF143, ZNF146, ZNF148, ZNF16, ZNF184, ZNF185, ZNF200, ZNF207, ZNF217, ZNF22, ZNF239, ZNF24, ZNF280C, ZNF281, ZNF292, ZNF316, ZNF318, ZNF326, ZNF335, ZNF346, ZNF384, ZNF407, ZNF444, ZNF445, ZNF451, ZNF462, ZNF507, ZNF512, ZNF512B, ZNF516, ZNF532, ZNF574, ZNF579, ZNF592, ZNF593, ZNF598, ZNF609, ZNF638, ZNF639, ZNF644, ZNF646, ZNF652, ZNF654, ZNF687, ZNF706, ZNF740, ZNF770, ZNF800, ZNF827, ZNHIT3, ZNHIT6, ZSCAN25, ZW10, ZZZ3
